Paper: PMC6353900
Source: Rummagene, which extracts columns of genes from supplementary tables. Genes are given as human symbols even where the study used another organism, and not in the table's order.

Column: 41598_2018_Article_37187.nxml--Gene_name
Caption: related to macrophages/inflammation, growth and ECM expansion, at baseline and following EET. Changes in M**2**  Correlation between changes in M2 macrophages/fiber and changes in ECM and inflammation gene expression following EETInflammationCCL18ITGAXITGAMCCL5CD68HMOX1MRC1Extracellular matrixMMP14SERPINE1SPARCELNCOL5A1COL6A1TGFB1LOX
Genes (15): CCL18, CCL5, CD68, COL5A1, COL6A1, ELN, HMOX1, ITGAM, ITGAX, LOX, MMP14, MRC1, SERPINE1, SPARC, TGFB1
